Source: Rummagene, which extracts columns of genes from supplementary tables. Genes are given as human symbols even where the study used another organism, and not in the table's order.

Genes (6): DHCR24 GAPDH HMGCR LDLR SRC SREBF2
Column: 12935_2024_Article_3332.nxml-Table_1-Primer_name

Paper: PMC11088164
